Paper: PMC4700505
Gene lists read by software from the paper's tables and supplementary files (Rummagene). Names were converted to human gene symbols, whatever the organism studied; row order is not kept.

Column: v1.xml-TABLE_3-Variable
Genes (8): SCD, HSD17B1, CXCL8, EBP, ACAT2, CYP51A1, MSMO1, FABP4
